Paper: PMC6815957 (part 3 of 6)
Source: Rummagene, which extracts columns of genes from supplementary tables. Genes are given as human symbols even where the study used another organism, and not in the table's order.

Column: thnov09p6856s2.xlsx-Table_S13-Unnamed_187
Caption: Supplementary tables  Click here for additional data file
Genes (61): ACSF3 ANKRD11 APRT BANP C16orf95 CA5A CBFA2T3 CDH15 CDK10 CDT1 CHMP1A CIBAR2 CLMB COX4I1 CPNE7 CTU2 CYBA DBNDD1 DEF8 DPEP1 DRC4 EMC8 FANCA FBXO31 FOXC2 FOXF1 FOXL1 GALNS GINS2 GSE1 IL17C IRF8 JPH3 KIAA0513 KLHDC4 MAP1LC3B MC1R MTHFSD MVD PABPN1L PIEZO1 PRDM7 RNF166 RPL13 SLC22A31 SLC7A5 SNAI3 SPATA2L SPATA33 SPG7 SPIRE2 TCF25 TRAPPC2L TUBB3 VPS9D1 ZC3H18 ZCCHC14 ZFPM1 ZNF276 ZNF469 ZNF778

Column: thnov09p6856s2.xlsx-Table_S13-Unnamed_189
Caption: Supplementary tables  Click here for additional data file
Genes (7): ASPDH C19orf81 EMC10 JOSD2 LRRC4B SHANK1 SYT3

Column: thnov09p6856s2.xlsx-Table_S13-Unnamed_190
Caption: Supplementary tables  Click here for additional data file
Genes (5): AFDN DACT2 FRMD1 KIF25 SMOC2

Column: thnov09p6856s2.xlsx-Table_S13-Unnamed_193
Caption: Supplementary tables  Click here for additional data file
Genes (161): ADGRB3 AFG1L AKIRIN2 ANKRD6 ASCC3 ATG5 B3GAT2 BACH2 BAG2 BCKDHB BEND3 BEND6 BMP5 C6orf163 CASP8AP2 CCNC CD109 CDC50A CEP162 CFAP206 CGA CGAS CILK1 CNR1 COL12A1 COL19A1 COL21A1 COL9A1 COQ3 COX7A2 CYB5R4 DDX43 DOP1A DPPA5 DST EEF1A1 EFHC1 ELOVL4 ELOVL5 EPHA7 EYS FAM135A FAXC FBXL4 FBXO9 FHL5 FILIP1 FOXO3 FUT9 GABRR1 GABRR2 GCLC GCM1 GFRAL GJA10 GJB7 GPR63 GRIK2 GSTA1 GSTA2 GSTA3 GSTA4 GSTA5 HACE1 HCRTR2 HMGCLL1 HMGN3 HTR1B HTR1E IBTK IMPG1 IRAK1BP1 KCNQ5 KHDC1 KHDC1L KHDC3L KHDRBS2 KIAA1586 KLHL31 KLHL32 LCA5 LGSN LIN28B LMBRD1 LRRC1 LYRM2 MANEA MAP3K7 MCHR2 MDN1 ME1 MLIP MMS22L MRAP2 MTO1 MTRES1 MYO6 NDUFAF4 NR2E1 NT5E OGFRL1 OOEP ORC3 OSTM1 PAQR8 PDSS2 PGM3 PHF3 PHIP PM20D2 PNISR PNRC1 POPDC1 POPDC3 POU3F2 PRDM1 PRDM13 PREP PRIM2 PRSS35 PTP4A1 QRSL1 RAB23 RARS2 RIMS1 RIPPLY2 RNGTT RRAGD RTN4IP1 RWDD2A SACK1B SCML4 SDHAF4 SEC63 SENP6 SH3BGRL2 SIM1 SLC17A5 SLC35A1 SMAP1 SMIM8 SNAP91 SNX14 SNX3 SOBP SPACA1 SRSF12 SYNCRIP TBX18 TENT5A TINAG TMEM14A TPBG TRAM2 TTK UBE2J1 UBE3D UFL1 USP45 ZNF292 ZNF451

Column: thnov09p6856s2.xlsx-Table_S13-Unnamed_194
Caption: Supplementary tables  Click here for additional data file
Genes (91): ACSS3 ALX1 AMDHD1 ATP2B1 ATXN7L3B BBS10 BEST3 BTG1 CAPS2 CCDC38 CCDC59 CCER1 CEP290 CEP83 CNOT2 CRADD CSRP2 DCN DUSP6 E2F7 EEA1 ELK3 EPYC FAABTP FGD6 GALNT4 GLIPR1 GLIPR1L1 GLIPR1L2 HAL KCNC2 KCNMB4 KERA KITLG KRR1 LGR5 LIN7A LRRC10 LRRIQ1 LTA4H LUM METAP2 METTL25 MGAT4C MRPL42 MYF5 MYF6 NAP1L1 NAV3 NDUFA12 NR2C1 NTN4 NTS NUDT4 NUDT4B OSBPL8 OTOGL PAWR PHLDA1 PLEKHG7 PLXNC1 POC1B POC1B-GALNT4 PPFIA2 PPP1R12A PTPRB PTPRQ PTPRR RAB21 RAB3IP RASSF9 RLIG1 SLC6A15 SNRPF SOCS2 SYT1 TBC1D15 THAP2 TMCC3 TMTC2 TMTC3 TPH2 TRHDE TSPAN19 TSPAN8 UBE2N USP44 VEZT ZC3H11D ZDHHC17 ZFC3H1

Column: thnov09p6856s2.xlsx-Table_S13-Unnamed_195
Caption: Supplementary tables  Click here for additional data file
Genes (10): B3GNT9 E2F4 ELMO3 EXOC3L1 FBXL8 HSF4 MATCAP1 NOL3 PHAF1 TRADD

Column: thnov09p6856s2.xlsx-Table_S13-Unnamed_197
Caption: Supplementary tables  Click here for additional data file
Genes (12): ATP6V1G3 CAMSAP2 DDX59 GPR25 INAVA KIF14 KIF21B LHX9 NEK7 NR5A2 PTPRC ZNF281

Column: thnov09p6856s2.xlsx-Table_S13-Unnamed_199
Caption: Supplementary tables  Click here for additional data file
Genes (7): ABTB1 CHCHD6 MCM2 MGLL PLXNA1 PODXL2 TPRA1

Column: thnov09p6856s2.xlsx-Table_S13-Unnamed_200
Caption: Supplementary tables  Click here for additional data file
Genes (203): ADHFE1 ALKAL1 ANK1 AP3M2 ARFGEF1 ARMC1 ASPH ATP6V0D2 ATP6V1H BHLHE22 BPNT2 C8orf34 C8orf44-SGK3 CA1 CA13 CA2 CA3 CA8 CALB1 CCNE2 CDH17 CEBPD CFAP418 CHCHD7 CHD7 CHMP4C CHRNA6 CHRNB3 CIBAR1 CLVS1 CLXN CNBD1 CNGB3 COPS5 CPA6 CPNE3 CPQ CRH CRISPLD1 CSPP1 CYP7A1 CYP7B1 DCAF4L2 DECR1 DKK4 DNAJC5B DPY19L4 E2F5 ELOC ERICH5 ESRP1 EYA1 FABP12 FABP4 FABP5 FABP9 FAM110B FNTA FSBP GDAP1 GDF6 GEM GGH HEY1 HGSNAT HNF4G HOOK3 IKBKB IL7 IMPA1 INTS8 JPH1 KAT6A KCNB2 KCNS2 LACTB2 LAPTM4B LRRC69 LRRCC1 LY96 LYN LYPLA1 MATN2 MCM4 MCMDC2 MMP16 MOS MRPL15 MRPS28 MSC MTDH MTERF3 MTFR1 MYBL1 NBN NCOA2 NDUFAF6 NECAB1 NIPAL2 NKAIN3 NPBWR1 NSMAF OPRK1 OSGIN2 OTUD6B PAG1 PCMTD1 PDE7A PDP1 PENK PEX2 PI15 PIP4P2 PKIA PLAG1 PLAT PLEKHF2 PMP2 POLB POMK POP1 POTEA PPDPFL PPP1R42 PRDM14 PREX2 PRKDC PSKH2 PTDSS1 PXDNL RAB2A RAD54B RALYL RB1CC1 RBIS RBM12B RDH10 RGS20 RIDA RIPK2 RMDN1 RNF170 RP1 RPL30 RPL7 RPS20 RRS1 RUNX1T1 SBSPON SDC2 SDCBP SDR16C5 SGK3 SLC10A5 SLC20A2 SLC26A7 SLC7A13 SLCO5A1 SMIM19 SNAI2 SNTG1 SNX16 SOX17 SPIDR ST18 STAU2 STMN2 SULF1 TCEA1 TCF24 TERF1 TGS1 THAP1 TMEM64 TMEM67 TMEM68 TMEM70 TOX TP53INP1 TPD52 TRAM1 TRIM55 TRIQK TRPA1 TSPYL5 TTPA UBE2V2 UBE2W UBXN2B UQCRB VCPIP1 VDAC3 VIRMA VXN WWP1 XKR4 XKR9 YTHDF3 ZBTB10 ZC2HC1A ZFAND1 ZFHX4 ZNF704

Column: thnov09p6856s2.xlsx-Table_S13-Unnamed_201
Caption: Supplementary tables  Click here for additional data file
Genes (148): ABHD16B ADNP ADRM1 APCDD1L ARFGAP1 ARFGEF2 ARFRP1 ATP5F1E ATP9A AURKA B4GALT5 BCAS1 BCAS4 BHLHE23 BIRC7 BMP7 C20orf204 CABLES2 CASS4 CBLN4 CD40 CDH22 CDH26 CDH4 CEBPB CHRNA4 CIMIP1 COL20A1 COL9A3 CSE1L CSTF1 CTCFL CTSZ CYP24A1 DDX27 DIDO1 DNAJC5 DOK5 DPM1 EDN3 EEF1A2 ELMO2 EYA2 FAM209A FAM209B FAM217B FNDC11 GATA5 GCNT7 GID8 GMEB2 GNAS HELZ2 HRH3 KCNB1 KCNG1 KCNQ2 LAMA5 LIME1 LKAAEAR1 LSM14B MC3R MIMS2 MOCS3 MRGBP MTG2 MYT1 NCOA3 NELFCD NFATC2 NKAIN4 NPBWR2 NPEPL1 NTSR1 OCSTAMP OGFR OPRL1 OSBPL2 PARD6B PCK1 PCMTD2 PEDS1 PEDS1-UBE2V1 PFDN4 PHACTR3 PMEPA1 PPDPF PPP1R3D PRELID3B PREX1 PRPF6 PSMA7 PTGIS PTK6 PTPN1 RAB22A RAE1 RBBP8NL RBM38 RGS19 RIPOR3 RNF114 RPS21 RTEL1 RTF2 SALL4 SAMD10 SLC13A3 SLC17A9 SLC2A10 SLC2A4RG SLC35H1 SLC9A8 SLCO4A1 SNAI1 SOX18 SPATA2 SPO11 SRMS SS18L1 STAU1 STMN3 STX16 SULF2 SYCP2 TAF4 TCEA2 TCFL5 TFAP2C TNFRSF6B TP53RK TPD52L2 TSHZ2 TUBB1 UBE2V1 UCKL1 VAPB YTHDF1 ZBP1 ZBTB46 ZFP64 ZGPAT ZMYND8 ZNF217 ZNF334 ZNF512B ZNF831 ZNFX1

Column: thnov09p6856s2.xlsx-Table_S13-Unnamed_202
Caption: Supplementary tables  Click here for additional data file
Genes (33): ADAM8 ADGRA1 BNIP3 CALY CFAP46 CYP2E1 DPYSL4 DUX4 EBF3 ECHS1 FRG2B FUOM GLRX3 INPP5A JAKMIP3 KNDC1 LRRC27 MGMT MKI67 MTG1 NKX6-2 PAOX PPP2R2D PRAP1 PWWP2B SPRN STK32C SYCE1 TCERG1L TUBGCP2 UTF1 VENTX ZNF511

Column: thnov09p6856s2.xlsx-Table_S14-Unnamed_5
Caption: Supplementary tables  Click here for additional data file
Genes (5): H2AC25 H2BC26 H3-4 TRIM11 TRIM17

Column: thnov09p6856s2.xlsx-Table_S14-Unnamed_10
Caption: Supplementary tables  Click here for additional data file
Genes (7): CD79B CSH1 CSH2 CSHL1 GH1 GH2 SCN4A

Column: thnov09p6856s2.xlsx-Table_S14-Unnamed_25
Caption: Supplementary tables  Click here for additional data file
Genes (15): H1-5 H2AC13 H2AC14 H2AC15 H2AC16 H2AC17 H2BC14 H2BC15 H2BC17 H3C10 H3C11 H3C12 H4C11 H4C12 H4C13

Column: thnov09p6856s2.xlsx-Table_S14-Unnamed_28
Caption: Supplementary tables  Click here for additional data file
Genes (8): ABHD18 C4orf33 JADE1 LARP1B MFSD8 PCDH10 PGRMC2 SCLT1

Column: thnov09p6856s2.xlsx-Table_S14-Unnamed_29
Caption: Supplementary tables  Click here for additional data file
Genes (456): AARS2 ABCC10 ABCF1 ABHD16A ABT1 ADGRF1 ADGRF4 ADGRF5 AGER AGPAT1 AIF1 ANKS1A APOBEC2 APOM ARMC12 ATAT1 ATF6B ATP6V1G2 B3GALT4 BAG6 BAK1 BICRAL BLTP3A BNIP5 BRD2 BRPF3 BTBD9 BTN1A1 BTN2A1 BTN2A2 BTN3A1 BTN3A2 BTN3A3 BTNL2 BYSL C2 C4A C4B C6orf132 C6orf136 C6orf141 C6orf15 C6orf47 C6orf89 CAPN11 CARMIL1 CCDC167 CCHCR1 CCND3 CD2AP CDC5L CDKN1A CDSN CENPQ CFB CILK1 CLIC1 CLIC5 CLPS CLPSL1 CLPSL2 CMTR1 CNPY3 COL11A2 CPNE5 CRIP3 CRISP1 CRISP2 CRISP3 CSNK2B CUL7 CUL9 CUTA CYP21A2 CYP39A1 DAAM2 DAXX DDAH2 DDR1 DDX39B DEF6 DEFB110 DEFB112 DEFB113 DEFB114 DHX16 DLK2 DNAH8 DNPH1 DRC5 DXO EFHC1 EGFL8 EHMT2 ELOVL5 ENPP4 ENPP5 ETV7 FANCE FBXO9 FGD2 FKBP5 FKBPL FLOT1 FOXP4 FRS3 GABBR1 GCLC GCM1 GLO1 GLP1R GLYATL3 GNL1 GNMT GPANK1 GPSM3 GPX5 GPX6 GRM4 GSTA1 GSTA2 GSTA3 GSTA4 GSTA5 GTF2H4 GTPBP2 GUCA1A GUCA1B H1-1 H1-2 H1-3 H1-4 H1-5 H1-6 H2AC1 H2AC11 H2AC12 H2AC13 H2AC14 H2AC15 H2AC16 H2AC17 H2AC4 H2AC6 H2AC7 H2AC8 H2BC1 H2BC11 H2BC12 H2BC13 H2BC14 H2BC15 H2BC17 H2BC3 H2BC5 H2BC9 H3C1 H3C10 H3C11 H3C12 H3C2 H3C3 H3C4 H3C6 H3C7 H3C8 H4C1 H4C11 H4C12 H4C13 H4C2 H4C3 H4C4 H4C5 H4C6 H4C7 H4C8 H4C9 HFE HLA-A HLA-B HLA-C HLA-DMA HLA-DMB HLA-DOA HLA-DOB HLA-DPA1 HLA-DPB1 HLA-DQA1 HLA-DQA2 HLA-DQB1 HLA-DQB2 HLA-DRA HLA-DRB1 HLA-DRB5 HLA-E HLA-F HLA-G HMGA1 HMGN4 HSD17B8 HSP90AB1 HSPA1A HSPA1B HSPA1L IER3 IL17A IL17F ILRUN IP6K3 ITPR3 KCNK16 KCNK17 KCNK5 KCTD20 KIF6 KIFC1 KLC4 KLHDC3 KLHL31 LEMD2 LHFPL5 LRFN2 LRRC1 LRRC73 LSM2 LST1 LTA LTB LY6G5B LY6G5C LY6G6C LY6G6D LY6G6F MAD2L1BP MAPK13 MAPK14 MAS1L MCCD1 MCM3 MDC1 MDFI MDGA1 MEA1 MED20 MEP1A MICA MICB MLIP MLN MMUT MOCS1 MOG MPIG6B MRPL14 MRPL2 MRPS10 MRPS18A MRPS18B MSH5 MTCH1 MUC21 MUC22 MUCL3 NCR2 NCR3 NELFE NEU1 NFKBIE NFKBIL1 NFYA NKAPL NOTCH4 NRM NUDT3 OARD1 OPN5 OR10C1 OR11A1 OR12D2 OR12D3 OR14J1 OR2B2 OR2B3 OR2B6 OR2H1 OR2H2 OR2J2 OR2J3 OR2W1 OR5V1 PACSIN1 PAQR8 PBX2 PEX39 PEX6 PFDN6 PGBD1 PGC PGK2 PHF1 PI16 PIM1 PKHD1 PLA2G7 PNPLA1 POLH POLR1C POLR1H POM121L2 POU5F1 PPARD PPIL1 PPP1R10 PPP1R11 PPP1R18 PPP2R5D PPT2 PRICKLE4 PRPH2 PRR3 PRRC2A PRRT1 PRSS16 PSMB8 PSMB9 PSORS1C1 PSORS1C2 PTCHD4 PTCRA PTK7 PXT1 RCAN2 RGL2 RHAG RING1 RNF39 RNF5 RNF8 RPL10A RPL7L1 RPP21 RPS10 RPS10-NUDT3 RPS18 RRP36 RSPH9 RUNX2 RXRB SAPCD1 SAYSD1 SCAND3 SCGN SCUBE3 SFTA2 SKIC2 SLC17A1 SLC17A2 SLC17A3 SLC17A4 SLC22A7 SLC25A27 SLC26A8 SLC29A1 SLC35B2 SLC39A7 SLC44A4 SMIM29 SNRPC SPATS1 SPDEF SRF SRPK1 SRSF3 STK38 SUPT3H SYNGAP1 TAF11 TAF8 TAP1 TAP2 TAPBP TBC1D22B TBCC TCF19 TCP11 TDRD6 TEAD3 TFAP2B TFAP2D TFEB TJAP1 TMEM14A TMEM151B TMEM217 TMEM63B TNF TNFRSF21 TNXB TOMM6 TRAM2 TREM1 TREM2 TREML1 TREML2 TREML4 TRERF1 TRIM10 TRIM15 TRIM26 TRIM27 TRIM31 TRIM38 TRIM39 TRIM39-RPP21 TRIM40 TSBP1 TSPO2 TTBK1 TUBB TULP1 UBD UBR2 UNC5CL UQCC2 USP49 VARS1 VARS2 VEGFA VPS52 VWA7 WDR46 WHR1 XPO5 YIPF3 ZBTB12 ZBTB22 ZBTB9 ZFAND3 ZFP57 ZKSCAN3 ZKSCAN4 ZKSCAN8 ZNF165 ZNF184 ZNF311 ZNF318 ZNF322 ZNF391 ZNF76 ZSCAN12 ZSCAN16 ZSCAN23 ZSCAN26 ZSCAN31 ZSCAN9

Column: thnov09p6856s2.xlsx-Table_S14-Unnamed_30
Caption: Supplementary tables  Click here for additional data file
Genes (204): ABCA13 ABCB1 ABCB4 ABHD11 ADAM22 ADCY1 AEBP1 AMPH ASL AUTS2 BAZ1B BCL7B BLVRA BUD23 C7orf25 C7orf57 CACNA2D1 CALN1 CAMK2B CASTOR2 CCDC146 CCL24 CCL26 CCM2 CCT6A CD36 CDC14C CDK13 CDK14 CFAP69 CHCHD2 CLDN12 CLDN3 CLDN4 CLIP2 COA1 COBL CRCP CROT DBF4 DBNL DDC DDX56 DMTF1 DNAJC30 DTX2 EGFR EIF4H ELAPOR2 ELN EPDR1 ERV3-1 FASTKD4 FGL2 FIGNL1 FKBP6 FZD1 FZD9 GALNT17 GCK GLI3 GNAI1 GNAT3 GRB10 GRM3 GSAP GTF2I GTF2IRD1 GTF2IRD2 GTF2IRD2B GTPBP10 GUSB H2AZ2 HECW1 HGF HIP1 HSPB1 HUS1 IGFBP1 IGFBP3 IKZF1 INHBA KCTD7 LANCL2 LAT2 LIMK1 MAGI2 MDH2 METTL27 MLXIPL MPLKIP MRPL32 MRPS17 MRPS24 MTERF1 MYL7 MYO1G NACAD NCF1 NIPSNAP2 NME8 NPC1L1 NSUN5 NUDCD3 OGDH PCLO PGAM2 PHKG1 PHTF2 PKD1L1 POLD2 POLM POM121 POM121C POM121L12 POMZP3 POR POU6F2 PPIA PSMA2 PSPH PTPN12 PURB RABGEF1 RALA RAMP3 RCC1L RFC2 RHBDD2 RSBN1L RUNDC3B SBDS SEC61G SEMA3A SEMA3C SEMA3D SEMA3E SEPTIN14 SFRP4 SLC25A40 SPDYE1 SPDYE5 SPDYE8 SPMIP7 SRI SRRM3 SSC4D STARD3NL STEAP1 STEAP2 STEAP4 STK17A STX1A STYXL1 SUGCT SUMF2 SUN3 TARP TBL2 TEX47 TMED4 TMEM120A TMEM243 TMEM248 TMEM270 TMEM60 TNS3 TPST1 TRIM50 TRIM73 TRIM74 TYW1 TYW1B UBE2D4 UPK3B UPP1 URGCP URGCP-MRPS24 VKORC1L1 VOPP1 VPS37D VPS41 VSTM2A VWC2 YAE1 YKT6 YWHAG ZMIZ2 ZNF107 ZNF117 ZNF138 ZNF273 ZNF479 ZNF679 ZNF680 ZNF713 ZNF716 ZNF727 ZNF735 ZNF736 ZNF804B ZNF92 ZP3 ZPBP

Column: thnov09p6856s2.xlsx-Table_S14-Unnamed_37
Caption: Supplementary tables  Click here for additional data file
Genes (12): BMP1 DMTN FGF17 FHIP2B HR LGI3 NPM2 NUDT18 PHYHIP POLR3D REEP4 SFTPC

Column: thnov09p6856s2.xlsx-Table_S14-Unnamed_40
Caption: Supplementary tables  Click here for additional data file
Genes (77): ANO9 AP2A2 ASCL2 B4GALNT4 BET1L BRSK2 C11orf21 CD151 CD81 CDHR5 CDKN1C CEND1 CHID1 CIMAP1A CRACR2B CTSD DEAF1 DRD4 DUSP8 EPS8L2 GATD1 HRAS IFITM1 IFITM10 IFITM2 IFITM3 IFITM5 IGF2 INS INS-IGF2 IRF7 KCNQ1 KRTAP5-1 KRTAP5-2 KRTAP5-3 KRTAP5-4 KRTAP5-5 KRTAP5-6 LMNTD2 LRRC56 LSP1 MOB2 MRPL23 MUC2 MUC5B MUC6 NLRP6 PGGHG PHLDA2 PHRF1 PIDD1 PKP3 PNPLA2 POLR2L PSMD13 PTDSS2 RASSF7 RIC8A RNH1 RPLP2 SCGB1C1 SCT SIGIRR SIRT3 SLC25A22 SLC67A1 SYT8 TALDO1 TH TMEM80 TNNI2 TNNT3 TOLLIP TRPM5 TSPAN32 TSPAN4 TSSC4

Column: thnov09p6856s2.xlsx-Table_S14-Unnamed_41
Caption: Supplementary tables  Click here for additional data file
Genes (28): H1-1 H1-2 H1-3 H1-4 H1-6 H2AC4 H2AC6 H2AC7 H2AC8 H2BC3 H2BC5 H2BC9 H3C1 H3C2 H3C3 H3C4 H3C6 H3C7 H3C8 H4C1 H4C2 H4C3 H4C4 H4C5 H4C6 H4C7 H4C8 HFE

Column: thnov09p6856s2.xlsx-Table_S14-Unnamed_46
Caption: Supplementary tables  Click here for additional data file
Genes (204): ABLIM1 ABRAXAS2 ACADSB ACSL5 ACTR1A ADAM12 ADAM8 ADD3 ADGRA1 ADRA2A ADRB1 AFAP1L2 ARL3 ARMH3 ARMS2 AS3MT ATE1 ATP5MK ATRNL1 BAG3 BBIP1 BCCIP BNIP3 BORCS7 BTBD16 BTRC BUB3 C10orf120 C10orf88 C10orf90 C10orf95 CACUL1 CALHM1 CALHM2 CALHM3 CALY CASP7 CCDC172 CCDC186 CFAP43 CFAP46 CFAP58 CHST15 CLRN3 CNNM2 COL17A1 CPXM2 CTBP2 CUEDC2 CUZD1 CYP17A1 CYP2E1 DCLRE1A DENND10 DHX32 DMBT1 DOCK1 DPCD DPYSL4 DUSP5 EBF3 ECHS1 EDRF1 EEF1AKMT2 EIF3A ELOVL3 EMX2 ENO4 FAM204A FAM24A FAM24B FAM53B FANK1 FBXL15 FBXW4 FGF8 FGFR2 FHIP2A FOXI2 FUOM GBF1 GFRA1 GLRX3 GPAM GPR26 GRK5 GSTO1 GSTO2 HABP2 HMX2 HMX3 HPS6 HSPA12A HTRA1 IKZF5 INA INPP5A INPP5F INSYN2A ITPRIP JAKMIP3 KAZALD1 KCNIP2 KCNK18 KNDC1 LBX1 LDB1 LHPP LRRC27 LZTS2 MCMBP MGMT MKI67 MMP21 MRPL43 MTG1 MXI1 NANOS1 NEURL1 NFKB2 NHLRC2 NKX1-2 NKX6-2 NOLC1 NPM3 NPS NRAP NSMCE4A NT5C2 OAT OGA PAOX PCGF6 PDCD11 PDCD4 PDZD7 PDZD8 PITX3 PLEKHA1 PLEKHS1 PLPP4 PNLIP PNLIPRP1 PNLIPRP2 PNLIPRP3 POLL PPP2R2D PPRC1 PRAP1 PRDX3 PRLHR PSD PSTK PTPRE PWWP2B RAB11FIP2 RBM20 RGS10 SEC23IP SEMA4G SFR1 SFXN2 SFXN3 SFXN4 SH3PXD2A SHOC2 SHTN1 SLC18A2 SLC68A1 SLK SMC3 SMNDC1 SORCS1 SORCS3 SPMIP5 SPRN STK32C STN1 SUFU SYCE1 TACC2 TAF5 TCERG1L TCF7L2 TDRD1 TECTB TEX36 TIAL1 TLX1 TRIM8 TRUB1 TUBGCP2 UROS UTF1 VAX1 VENTX VTI1A VWA2 WBP1L WDR11 XPNPEP1 ZDHHC6 ZNF511 ZRANB1

Column: thnov09p6856s2.xlsx-Table_S14-Unnamed_49
Caption: Supplementary tables  Click here for additional data file
Genes (5): FES FURIN HDDC3 MAN2A2 UNC45A

Column: thnov09p6856s2.xlsx-Table_S14-Unnamed_50
Caption: Supplementary tables  Click here for additional data file
Genes (71): ANTKMT ARHGDIG AXIN1 BAIAP3 C1QTNF8 CACNA1H CAPN15 CCDC154 CCDC78 CHTF18 CIAO3 CLCN7 CRAMP1 DECR2 EME2 FAHD1 FAM234A FBXL16 GNG13 GNPTG HAGH HAGHL HBA1 HBA2 HBM HBQ1 HBZ IFT140 IGFALS JMJD8 LMF1 LUC7L MAPK8IP3 MCRIP2 METRN METTL26 MRPL28 MRPS34 MSLN NHLRC4 NME3 NME4 NUBP2 PDIA2 PGAP6 PIGQ PRR35 PTX4 RAB11FIP3 RAB40C RGS11 RHBDL1 RHOT2 RPUSD1 SOX8 SPSB3 SSTR5 STUB1 TELO2 TMEM204 TPSAB1 TPSB2 TPSD1 TPSG1 TSR3 UBE2I UNKL UQCC4 WDR24 WDR90 WFIKKN1

Column: thnov09p6856s2.xlsx-Table_S14-Unnamed_53
Caption: Supplementary tables  Click here for additional data file
Genes (9): EHD4 JMJD7 JMJD7-PLA2G4B MAPKBP1 PLA2G4B PLA2G4D PLA2G4E PLA2G4F SPTBN5

Column: thnov09p6856s2.xlsx-Table_S14-Unnamed_54
Caption: Supplementary tables  Click here for additional data file
Genes (40): ABCA7 ARHGAP45 ARID3A AZU1 BSG C2CD4C CDC34 CFD CIMAP1D CNN2 ELANE FGF22 FSTL3 GPX4 GRIN3B GZMM HCN2 KISS1R MADCAM1 MED16 MIER2 MISP OR4F17 PALM PLPP2 PLPPR3 POLR2E POLRMT PRSS57 PRTN3 PTBP1 R3HDM4 RNF126 SBNO2 SHC2 SPMAP2 STK11 TMEM259 TPGS1 WDR18

Column: thnov09p6856s2.xlsx-Table_S14-Unnamed_56
Caption: Supplementary tables  Click here for additional data file
Genes (9): HBA1 HBA2 HBM HBZ MPG NPRL3 POLR3K RHBDF1 SNRNP25

Column: thnov09p6856s2.xlsx-Table_S14-Unnamed_60
Caption: Supplementary tables  Click here for additional data file
Genes (16): AGXT ANKMY1 AQP12A AQP12B CAPN10 COPS9 DUSP28 GPC1 GPR35 KIF1A MAB21L4 OR6B2 OR6B3 OTOS PRR21 RNPEPL1

Column: thnov09p6856s2.xlsx-Table_S14-Unnamed_69
Caption: Supplementary tables  Click here for additional data file
Genes (316): ACOT12 ACSL6 ACTBL2 ADAMTS19 ADAMTS6 ADGRV1 AFF4 AGGF1 ALDH7A1 ANKRA2 ANKRD31 ANKRD34B ANKRD55 AP3B1 AP3S1 APC ARB2A ARHGEF28 ARRDC3 ARSB ARSK ATG10 ATG12 BDP1 BHMT BHMT2 BTF3 C5orf15 C5orf24 C5orf63 CAMK4 CAMLG CARTPT CAST CATSPER3 CCDC112 CCDC125 CCNB1 CCNH CCNI2 CCNO CD180 CDC20B CDC42SE2 CDK7 CDKL3 CDO1 CENPH CENPK CEP120 CERT1 CETN3 CHD1 CHSY3 CKMT2 CMYA5 COMMD10 COX7C CRHBP CSF2 CSNK1G3 CTXN3 CWC27 CXCL14 DCANP1 DCP2 DDX4 DDX46 DEPDC1B DHFR DHX29 DIMT1 DMGDH DMXL1 DTWD2 EDIL3 EFNA5 ELL2 ELOVL7 ENC1 EPB41L4A ERAP1 ERAP2 ERBIN ERCC8 ESM1 F2R F2RL1 F2RL2 FAM151B FAM169A FAM170A FAM174A FAM81B FBN2 FBXL17 FCHO2 FEM1C FER FNIP1 FOXD1 FSTL4 FTMT GAPT GCNT4 GDF9 GFM2 GIN1 GLRX GPBP1 GPR150 GPX8 GRAMD2B GTF2H2 GTF2H2C GTF2H2C_2 GZMA GZMK HAPLN1 HEXB HINT1 HMGCR HNRNPA0 HOMER1 HSD17B4 HSPA4 HSPB3 HTR1A IL13 IL3 IL31RA IL4 IL5 IL6ST IL9 IPO11 IQGAP2 IRF1 ISOC1 JADE2 JMY KCNN2 KGD4 KIAA0825 KIF2A KIF3A KLHL3 LEAP2 LECT2 LHFPL2 LIX1 LMNB1 LNPEP LOX LRRC70 LVRN LYRM7 LYSMD3 MACIR MACROH2A1 MAN2A1 MAP1B MAP3K1 MARVELD2 MAST4 MBLAC2 MCC MCCC2 MCIDAS MCTP1 MEF2C MEGF10 MIER3 MRPS27 MSH3 MTREX MTX3 NAIP NDUFAF2 NEUROG1 NLN NR2F1 NREP NSA2 NUDT12 OCLN OTP P4HA2 PAM PCBD2 PCSK1 PDE4D PDE8B PDLIM4 PGGT1B PHAX PIK3R1 PITX1 PJA2 PLK2 PLPP1 POC5 POLK POLR3G POU5F2 PPIC PPIP5K2 PPP2CA PPWD1 PRDM6 PRR16 PRRC1 PTCD2 RAB3C RAD17 RAD50 RAPGEF6 RASA1 RASGRF2 REEP5 RFESD RGMB RGS7BP RHOBTB3 RIOK2 RNF180 RPS23 S100Z SAR1B SCAMP1 SEC24A SEMA6A SEPTIN8 SERF1A SERF1B SERINC5 SETD9 SGTB SHISAL2B SHROOM1 SKIC3 SKP1 SLC12A2 SLC22A4 SLC22A5 SLC25A46 SLC25A48 SLC27A6 SLC30A5 SLC38A9 SLCO4C1 SLCO6A1 SLF1 SMAD5 SMIM15 SMN1 SMN2 SNCAIP SNX18 SNX2 SNX24 SOWAHA SPATA9 SPMIP10 SPOCK1 SPZ1 SREK1 SREK1IP1 SRFBP1 SRP19 SSBP2 ST8SIA4 STARD4 SV2C TAF9 TBCA TCF7 TENT2 TGFBI THBS4 TICAM2 TIFAB TMED7 TMED7-TICAM2 TMEM161B TMEM167A TMEM171 TMEM174 TMEM232 TNFAIP8 TNPO1 TRAPPC13 TRIM23 TRIM36 TRPC7 TSLP TSSK1B TXNDC15 UBE2B UQCRQ UTP15 VCAN VDAC1 WDR36 WDR41 XRCC4 XTBD1 YTHDC2 ZBED3 ZCCHC10 ZCCHC9 ZFYVE16 ZNF366 ZNF474 ZNF608 ZSWIM6

Column: thnov09p6856s2.xlsx-Table_S14-Unnamed_72
Caption: Supplementary tables  Click here for additional data file
Genes (5): NISCH NT5DC2 SEMA3G STAB1 TNNC1

Column: thnov09p6856s2.xlsx-Table_S14-Unnamed_73
Caption: Supplementary tables  Click here for additional data file
Genes (45): AMIGO3 AMT APEH BSN C3orf18 C3orf62 CACNA2D2 CAMKV CDHR4 CISH CYB561D2 DAG1 GMPPB GNAI2 GNAT1 GPX1 HEMK1 HYAL1 HYAL2 HYAL3 IFRD2 INKA1 IP6K1 LSMEM2 MAPKAPK3 MON1A MST1 MST1R NICN1 NPRL2 RASSF1 RBM5 RBM6 RHOA RNF123 SEMA3B SEMA3F SLC38A3 TCTA TMEM115 TRAIP TUSC2 UBA7 USP4 ZMYND10

Column: thnov09p6856s2.xlsx-Table_S14-Unnamed_74
Caption: Supplementary tables  Click here for additional data file
Genes (91): ADCK5 ADGRB1 ARC ARHGAP39 BOP1 C8orf33 C8orf82 CATSPERQ CCDC166 COMMD5 CPSF1 CYC1 CYP11B1 CYP11B2 DENND3 DGAT1 EEF1D EPPK1 EXOSC4 FBXL6 FOXH1 GFUS GLI4 GML GPAA1 GPIHBP1 GPR20 GPT GRINA GSDMD HGH1 HSF1 JRK KIFC2 LRRC14 LRRC24 LY6D LY6E LY6H LY6K LYNX1 LYPD2 MAF1 MAFA MAPK15 MROH1 MROH6 NAPRT NRBP2 OPLAH PARP10 PLEC PPP1R16A PSCA PTK2 PTP4A3 PUF60 PYCR3 RECQL4 RHPN1 RPL8 SACK1H SCRIB SCRT1 SCX SHARPIN SLC33A2 SLC39A4 SLC45A4 SLC52A2 SLURP1 SPATC1 THEM6 TIGD5 TONSL TOP1MT TSNARE1 VPS28 WDR97 ZC3H3 ZFP41 ZFTRAF1 ZNF16 ZNF250 ZNF251 ZNF34 ZNF517 ZNF623 ZNF696 ZNF7 ZNF707

Column: thnov09p6856s2.xlsx-Table_S14-Unnamed_76
Caption: Supplementary tables  Click here for additional data file
Genes (12): OR1A1 OR1A2 OR1D2 OR1D4 OR1D5 OR1E1 OR1E2 OR1G1 OR3A1 OR3A2 OR3A3 RAP1GAP2

Column: thnov09p6856s2.xlsx-Table_S14-Unnamed_79
Caption: Supplementary tables  Click here for additional data file
Genes (62): ABCA2 AGPAT2 AJM1 ANAPC2 ARRDC1 C8G CACNA1B CCDC183 CIMIP2A CLIC3 CYSRT1 DIPK1B DPH7 DPP7 EDF1 EGFL7 EHMT1 ENTPD2 ENTPD8 EXD3 FBXW5 FUT7 GRIN1 INPP5E LCN10 LCN12 LCN15 LCN6 LCN8 LCNL1 LRRC26 MAMDC4 MAN1B1 MRPL41 NDOR1 NELFB NOTCH1 NOXA1 NPDC1 NRARP NSMF PAXX PHPT1 PMPCA PNPLA7 PTGDS RABL6 RNF208 RNF224 SAPCD2 SEC16A SLC34A3 SSNA1 STPG3 TMEM141 TMEM203 TOR4A TPRN TRAF2 TUBB4B UAP1L1 ZMYND19

Column: thnov09p6856s2.xlsx-Table_S14-Unnamed_81
Caption: Supplementary tables  Click here for additional data file
Genes (347): ABCB11 ACMSD ACOXL ACTR1B ACTR3 ACVR1 ACVR1C ACVR2A AFF3 AGPS AMER3 AMMECR1L ANAPC1 ANKRD30BL ARHGAP15 ARHGEF4 ARL5A ARL6IP6 ATF2 ATP5MC3 B3GALT1 BAZ2B BBS5 BCL2L11 BIN1 BUB1 C1QL2 C2orf15 C2orf76 CACNB4 CCDC138 CCDC141 CCDC148 CCDC74A CCDC74B CCDC93 CCNT2 CD302 CDCA7 CERKL CERS6 CFAP210 CFAP221 CFC1 CFC1B CHCHD5 CHN1 CHRNA1 CHST10 CIRSR CKAP2L CLASP1 CNGA3 CNOT11 CNTNAP5 COA5 COBLL1 COX5B CRACDL CREG2 CSRNP3 CWC22 CXCR4 CYBRD1 CYP27C1 CYTIP DAPL1 DARS1 DBI DCAF17 DDX18 DHRS9 DLX1 DLX2 DNAJC10 DPP10 DPP4 DYNC1I2 ECRG4 EDAR EIF5B EN1 EPB41L5 EPC2 ERCC3 ERMN EVX2 FAM168B FAP FASTKD1 FBLN7 FHL2 FIGN FKBP7 FMNL2 FOXD4L1 G6PC2 GAD1 GALNT13 GALNT3 GALNT5 GCA GCC2 GCG GLI2 GORASP2 GPD2 GPR148 GPR155 GPR17 GPR39 GPR45 GRB14 GYPC HAT1 HNMT HNRNPA3 HOXD1 HOXD10 HOXD11 HOXD12 HOXD13 HOXD3 HOXD4 HOXD8 HOXD9 HS6ST1 IFIH1 IFT70A IL18R1 IL18RAP IL1A IL1B IL1R1 IL1R2 IL1RN IL33R IL36A IL36B IL36G IL36R IL36RN IL37 IL38 IMP4 INHBB INPP4A INSIG2 ITGA4 ITGA6 ITGB6 ITPRID2 IWS1 KCNH7 KCNJ3 KIF5C KLHL23 KLHL41 KYNU LCT LIMS1 LIMS2 LIMS3 LIPT1 LNPK LONRF2 LRP1B LRP2 LY75 LY75-CD302 LYG1 LYG2 LYPD1 LYPD6 LYPD6B MALL MAP3K19 MAP3K2 MAP3K20 MAP4K4 MARCO MBD5 MCM6 MERTK METAP1D METTL5 METTL8 MGAT4A MGAT5 MITD1 MMADHC MRPL30 MRPS9 MTLN MTX2 MYO3B MYO7B MZT2A MZT2B NCK2 NCKAP5 NEB NEUROD1 NFE2L2 NIFK NMI NMS NOSTRIN NPAS2 NPHP1 NR4A2 NXPH2 OLA1 ORC4 OSBPL6 PAX8 PDCL3 PDE11A PDE1A PDK1 PHOSPHO2 PHOSPHO2-KLHL23 PJVK PKP4 PLA2R1 PLEKHA3 PLEKHB2 PLGLB2 POLR1B POLR2D POTEE POTEF POU3F3 PPIG PPP1R1C PRKRA PROC PRPF40A PSD4 PSMD14 PTPN18 PTPN4 QTMAN R3HDM1 RAB3GAP1 RAB6C RAB6D RABL2A RALB RANBP2 RAPGEF4 RBM43 RBM45 RBMS1 REV1 RFX8 RGPD3 RGPD4 RGPD5 RGPD6 RGPD8 RIF1 RND3 RNF149 RPL31 RPRM SAP130 SCN1A SCN2A SCN3A SCN7A SCN9A SCRN3 SCTR SEPTIN10 SESTD1 SFT2D3 SH3RF3 SLC20A1 SLC25A12 SLC35F5 SLC38A11 SLC4A10 SLC5A7 SLC67A2 SLC9A2 SLC9A4 SMPD4 SOWAHC SP3 SP5 SP9 SPC25 SPOPL SSB ST6GAL2 STAM2 STEAP3 STK39 SULT1C2 SULT1C3 SULT1C4 TANC1 TANK TBC1D8 TBR1 TFCP2L1 TGFBRAP1 THSD7B TLK1 TMEM131 TMEM163 TMEM177 TMEM182 TMEM185B TMEM37 TMEM87B TNFAIP6 TSGA10 TSLIG2 TSN TTC21B TTL TTN TUBA3D TUBA3E TXNDC9 UBE2E3 UBR3 UBXN4 UGGT1 UNC50 UPP2 UXS1 VMA22 VWA3B WDR33 WDSUB1 WIPF1 XIRP2 ZAP70 ZC3H6 ZC3H8 ZEB2 ZNF385B ZNG1B ZRANB3

Column: thnov09p6856s2.xlsx-Table_S14-Unnamed_85
Caption: Supplementary tables  Click here for additional data file
Genes (258): AANAT ABCA10 ABCA5 ABCA6 ABCA8 ABCA9 ACE ACOX1 ACTG1 AFMID ALYREF AMZ2 ANAPC11 APOH ARHGDIA ARL16 ARMC7 ARSG ASPSCR1 ATP5PD AXIN2 BAHCC1 BAIAP2 BIRC5 BPTF BTBD17 C17orf58 C1QTNF1 CACNG1 CACNG4 CACNG5 CANT1 CARD14 CASKIN2 CBX2 CBX4 CBX8 CCDC137 CCDC40 CCDC47 CCDC57 CD300A CD300C CD300E CD300LB CD300LD CD300LF CD7 CD79B CDC42EP4 CDK3 CDR2L CEP112 CEP95 CHMP6 COG1 CPSF4L CSH1 CSH2 CSHL1 CSNK1D CYB561 CYBC1 CYGB CYTH1 DCAF7 DCXR DDX42 DDX5 DNAH17 DNAI2 DUS1L EIF4A3 ENDOV ENGASE ENPP7 ERLN ERN1 EVPL EXOC7 FAAP100 FADS6 FAM20A FASN FBF1 FDXR FN3K FN3KRP FOXJ1 FOXK2 FSCN2 FTSJ3 GAA GALK1 GALR2 GCGR GGA3 GH1 GH2 GNA13 GPR142 GPRC5C GPS1 GRB2 GRIN2C H3-3B HELZ HEXD HGS HID1 ICAM2 IL40 ITGB4 JMJD6 JPT1 KCNH6 KCNJ16 KCNJ2 KCTD2 KIF19 KPNA2 LGALS3BP LIMD2 LLGL2 LMTK1 LRRC37A3 LRRC45 MAFG MAP2K6 MAP3K3 MCRIP1 METRNL METTL23 METTL2A MFSD11 MGAT5B MIF4GD MILR1 MRC2 MRPL12 MRPL38 MRPL58 MRPS7 MTNAP1 MXRA7 MYADML2 MYO15B NARF NAT9 NDUFAF8 NHERF1 NOL11 NOTUM NPB NPLOC4 NPTX1 NT5C NUP85 OGFOD3 OTOP2 OTOP3 OXLD1 P4HB PCYT2 PDE6G PECAM1 PGS1 PITPNC1 POLG2 PPP1R27 PRCD PRKAR1A PRKCA PRPSAP1 PRR29 PSMC5 PSMD12 PVALEF PYCR1 QRICH2 QTGAL RAB37 RAB40B RAC3 RBFOX3 RECQL5 RFNG RGS9 RHBDF2 RNF157 RNF213 RPL38 RPTOR SAP30BP SCN4A SDK2 SEC14L1 SECTM1 SEPTIN9 SGSH SIRT7 SLC16A3 SLC16A5 SLC16A6 SLC25A10 SLC25A19 SLC26A11 SLC38A10 SLC38A12 SLC39A11 SMARCD2 SMIM5 SMURF2 SOCS3 SOX9 SPHK1 SRP68 SRSF2 SSTR2 ST6GALNAC1 ST6GALNAC2 STRADA SUMO2 SYNGR2 TACO1 TANC2 TBC1D16 TBCD TEN1 TEPSIN TEX19 TEX2 TIMP2 TK1 TLK2 TMC6 TMC8 TMEM235 TMEM94 TNRC6C TRIM47 TRIM65 TSEN54 TSPAN10 TTYH2 UBALD2 UBE2O UNC13D UNK USH1G USP36 UTS2R VCF1 WBP2 WDR45B WIPI1 ZACN ZNF750

Column: thnov09p6856s2.xlsx-Table_S14-Unnamed_86
Caption: Supplementary tables  Click here for additional data file
Genes (8): ANGPT4 FAM110A PSMF1 RSPO4 SCRT2 SLC52A3 SRXN1 TMEM74B

Column: thnov09p6856s2.xlsx-Table_S14-Unnamed_89
Caption: Supplementary tables  Click here for additional data file
Genes (7): ANKRD63 CCDC9B DISP2 KNSTRN PAK6 PHGR1 PLCB2

Column: thnov09p6856s2.xlsx-Table_S14-Unnamed_96
Caption: Supplementary tables  Click here for additional data file
Genes (566): ACOT12 ACSL6 ACTBL2 ADAMTS12 ADAMTS16 ADAMTS19 ADAMTS6 ADCY2 ADGRV1 AFF4 AGGF1 AGXT2 AHRR ALDH7A1 AMACR ANKH ANKHD1 ANKHD1-EIF4EBP3 ANKRA2 ANKRD31 ANKRD33B ANKRD34B ANKRD55 ANXA2R AP3B1 AP3S1 APBB3 APC ARB2A ARHGEF28 ARL15 ARRDC3 ARSB ARSK ATG10 ATG12 ATPSCKMT BASP1 BDP1 BHMT BHMT2 BRD8 BRD9 BRIX1 BTF3 C1QTNF3 C5orf15 C5orf22 C5orf24 C5orf34 C5orf63 C6 C7 C9 CAMK4 CAMLG CAPSL CARD6 CARTPT CAST CATSPER3 CCDC112 CCDC125 CCDC127 CCDC152 CCL28 CCNB1 CCNH CCNI2 CCNO CCT5 CD14 CD180 CDC20B CDC23 CDC25C CDC42SE2 CDH10 CDH12 CDH18 CDH6 CDH9 CDK7 CDKL3 CDO1 CENPH CENPK CEP120 CEP72 CERT1 CETN3 CFAP90 CHD1 CHSY3 CKMT2 CLPTM1L CMBL CMYA5 COMMD10 COX7C CPLANE1 CRHBP CSF2 CSNK1G3 CTNNA1 CTNND2 CTXN3 CWC27 CXCL14 CXXC5 CYSTM1 DAB2 DAP DCANP1 DCP2 DDX4 DDX46 DEPDC1B DHFR DHX29 DIMT1 DMGDH DMXL1 DNAH5 DNAJC18 DNAJC21 DND1 DROSHA DTWD2 ECSCR EDIL3 EFNA5 EGFLAM EGR1 EIF4EBP3 ELL2 ELOVL7 EMB ENC1 EPB41L4A ERAP1 ERAP2 ERBIN ERCC8 ESM1 ETF1 EXOC3 F2R F2RL1 F2RL2 FAM13B FAM151B FAM169A FAM170A FAM174A FAM53C FAM81B FASTKD3 FBN2 FBXL17 FBXL7 FBXO4 FCHO2 FEM1C FER FGF10 FNIP1 FOXD1 FST FSTL4 FTMT FYB1 GAPT GCNT4 GDF9 GDNF GFM2 GFRA3 GHR GIN1 GLRX GOLPH3 GPBP1 GPR150 GPX8 GRAMD2B GTF2H2 GTF2H2C GTF2H2C_2 GZMA GZMK HAPLN1 HARS1 HARS2 HBEGF HCN1 HEXB HINT1 HMGCR HMGCS1 HNRNPA0 HOMER1 HSD17B4 HSPA4 HSPA9 HSPB3 HTR1A ICE1 IGIP IK IL13 IL3 IL31RA IL4 IL5 IL6ST IL7R IL9 IPO11 IQGAP2 IRF1 IRX1 IRX2 IRX4 ISL1 ISOC1 ITGA1 ITGA2 JADE2 JMY KCNN2 KDM3B KGD4 KIAA0825 KIF20A KIF2A KIF3A KLHL3 LEAP2 LECT2 LHFPL2 LIFR LIX1 LMBRD2 LMNB1 LNPEP LOX LPCAT1 LRRC14B LRRC70 LRRTM2 LVRN LYRM7 LYSMD3 MACIR MACROH2A1 MAN2A1 MAP1B MAP3K1 MARVELD2 MAST4 MATR3 MBLAC2 MCC MCCC2 MCIDAS MCTP1 MED10 MEF2C MEGF10 MIER3 MOCS2 MROH2B MRPL36 MRPS27 MRPS30 MSH3 MTMR12 MTREX MTRR MTX3 MYO10 MYOT MZB1 NADK2 NAIP NDUFA2 NDUFAF2 NDUFS4 NDUFS6 NEUROG1 NIM1K NIPBL NKD2 NLN NME5 NNT NPR3 NR2F1 NREP NRG2 NSA2 NSUN2 NUDT12 NUP155 OCLN OSMR OTP OTULIN OTULINL OXCT1 P4HA2 PAIP1 PAIP2 PAM PARP8 PCBD2 PCDHA1 PCDHA10 PCDHA11 PCDHA12 PCDHA13 PCDHA2 PCDHA3 PCDHA4 PCDHA5 PCDHA6 PCDHA7 PCDHA8 PCDHA9 PCDHAC1 PCDHAC2 PCDHB1 PCDHB10 PCDHB11 PCDHB12 PCDHB13 PCDHB14 PCDHB15 PCDHB16 PCDHB2 PCDHB3 PCDHB4 PCDHB5 PCDHB6 PCDHB7 PCDHB8 PCDHB9 PCDHGA1 PCDHGA10 PCDHGA11 PCDHGA12 PCDHGA2 PCDHGA3 PCDHGA4 PCDHGA5 PCDHGA6 PCDHGA7 PCDHGA8 PCDHGA9 PCDHGB1 PCDHGB2 PCDHGB3 PCDHGB4 PCDHGB5 PCDHGB6 PCDHGB7 PCDHGC3 PCDHGC4 PCDHGC5 PCSK1 PDCD6 PDE4D PDE8B PDLIM4 PDZD2 PELO PFDN1 PGGT1B PHAX PIK3R1 PITX1 PJA2 PKD2L2 PLCXD3 PLEKHG4B PLK2 PLPP1 POC5 POLK POLR3G POU5F2 PPIC PPIP5K2 PPP2CA PPWD1 PRDM6 PRDM9 PRKAA1 PRLR PROB1 PRR16 PRRC1 PSD2 PTCD2 PTGER4 PURA RAB3C RAD1 RAD17 RAD50 RAI14 RANBP3L RAPGEF6 RASA1 RASGRF2 REEP2 REEP5 RETREG1 RFESD RGMB RGS7BP RHOBTB3 RICTOR RIMOC1 RIOK2 RNF180 ROPN1L RPL37 RPS23 RXFP3 S100Z SAR1B SCAMP1 SDHA SEC24A SELENOP SEMA5A SEMA6A SEPTIN8 SERF1A SERF1B SERINC5 SETD9 SGTB SHISAL2B SHROOM1 SIL1 SKIC3 SKP1 SKP2 SLC12A2 SLC12A7 SLC1A3 SLC22A4 SLC22A5 SLC23A1 SLC25A2 SLC25A46 SLC25A48 SLC27A6 SLC30A5 SLC35A4 SLC38A9 SLC45A2 SLC4A9 SLC6A18 SLC6A19 SLC6A3 SLC9A3 SLCO4C1 SLCO6A1 SLF1 SMAD5 SMIM15 SMN1 SMN2 SNCAIP SNX18 SNX2 SNX24 SOWAHA SPATA24 SPATA9 SPEF2 SPMIP10 SPOCK1 SPZ1 SRA1 SRD5A1 SREK1 SREK1IP1 SRFBP1 SRP19 SSBP2 ST8SIA4 STARD4 STING1 SUB1 SV2C TAF7 TAF9 TARS1 TAS2R1 TBCA TCF7 TENT2 TENT4A TERT TGFBI THBS4 TICAM2 TIFAB TMCO6 TMED7 TMED7-TICAM2 TMEM161B TMEM167A TMEM171 TMEM174 TMEM232 TMEM267 TNFAIP8 TNPO1 TPPP TRAPPC13 TRIM23 TRIM36 TRIO TRIP13 TRPC7 TSLP TSSK1B TTC23L TTC33 TXNDC15 UBE2B UBE2D2 UBE2QL1 UGT3A1 UGT3A2 UQCRQ UTP15 VCAN VDAC1 WDR36 WDR41 WDR55 WDR70 WNT8A XRCC4 XTBD1 YTHDC2 ZBED3 ZBTB35 ZCCHC10 ZCCHC9 ZDHHC11 ZFR ZFYVE16 ZMAT2 ZNF366 ZNF474 ZNF608 ZNF622 ZSWIM6

Column: thnov09p6856s2.xlsx-Table_S14-Unnamed_97
Caption: Supplementary tables  Click here for additional data file
Genes (29): DEFA1 DEFA1B DEFA3 DEFA4 DEFA5 DEFA6 DEFB1 DEFB103A DEFB103B DEFB104A DEFB104B DEFB105A DEFB105B DEFB106A DEFB106B DEFB107A DEFB107B DEFB109B DEFB4B FAM90A10 FAM90A14 FAM90A18 FAM90A19 FAM90A7 FAM90A8 FAM90A9 SPAG11A SPAG11B ZNF705G

Column: thnov09p6856s2.xlsx-Table_S14-Unnamed_98
Caption: Supplementary tables  Click here for additional data file
Genes (16): ADCY4 CBLN3 CIDEB CMA1 DHRS1 KHNYN LTB4R LTB4R2 NFATC4 NOP9 NYNRIN RABGGTA RIPK3 SDR39U1 TGM1 TINF2
